Gene lists read by software from the paper's tables and supplementary files (Rummagene). Names were converted to human gene symbols, whatever the organism studied; row order is not kept.

Genes (6): SCN2A, ARHGAP31, OCRL, CHD2, FOXP1, RARS2
Column: sxd-0010-0130.nxml--Gene
Caption: mutations were found in 14 genes already listed in the Developmental Disorders Genotype Phenotype (DDG**2**)  Genes not previously described in association with DSDOCRLCHD2ARHGAP31SCN2ARARS2FOXP1

Paper: PMC5079067
